Paper: PMC2834554
Gene lists read by software from the paper's tables and supplementary files (Rummagene). Names were converted to human gene symbols, whatever the organism studied; row order is not kept.

Column: v1.xml-Table_14_1_3-Receptor_clusterdesignation
Genes (12): MSR1 TLR2 C5AR1 CD209 TLR4 CD14 CD80 LY75 CD36 CLEC4C CD86 ITGB2
